Source: Rummagene, which extracts columns of genes from supplementary tables. Genes are given as human symbols even where the study used another organism, and not in the table's order.

Genes (5): GAPDH, TNFRSF11A, TNFRSF11B, TNFSF11, TRAP
Column: main.nxml--Gene
Caption: mRNA detection via the Applied Biosystems 7500 instrument. The oligos primers were provided in **Table 1**  The oligonucleotide primersChemerinRANKLOPGRunx2BALPTRAPRANKβ-cateninGAPDH

Paper: PMC8450264
